Paper: PMC8853556
Source: Rummagene, which extracts columns of genes from supplementary tables. Genes are given as human symbols even where the study used another organism, and not in the table's order.

Column: pcbi.1009337.s007.xlsx-Reaction_List-GPR
Caption: acids. The model is provided as SBML in S2 File and as XLSX in **S3 File**  ENGRO2 model.XLSX of the unconstrained model.(XLSX)  Click here for additional data file
Genes (137): AACS AADAT AASS ACAT2 ACLY ACMSD ACO1 ADK ADSL ALDH4A1 ALDH6A1 ALDH9A1 AMD1 AMDHD1 APRT AQP8 ARG1 ASL ASNS ASS1 ATIC AUH BBOX1 BCAT1 BCAT2 CAD CARNS1 CBS CDO1 CMPK1 CPS1 CPT2 CS CTH CYP51A1 DHFR DHODH DTYMK EBP ECHDC2 FAH FASN FDFT1 FH FLAD1 FTCD G6PD GAD1 GAMT GART GATM GCDH GGPS1 GLS GMPS GOT1 GOT2 GPD1 GPI GSR GSS GSTZ1 GUK1 HAAO HAL HGD HIBADH HMGCR HMGCS1 HMGCS2 HPD HSD17B7 IDH1 IDH2 IVD KMO KYNU LSS MCEE MDH2 ME1 ME2 ME3 MMUT MPST MTAP MTHFD1 MTHFD2 MTHFR MTR MVD MVK NNT NSDHL ODC1 OTC PAICS PC PCK1 PFAS PGD PHGDH PMVK PPAT PRODH2 PSAT1 PSPH PYCR2 RFK RPIA SC5D SHMT1 SHMT2 SLC15A1 SLC16A10 SLC22A5 SLC25A1 SLC25A10 SLC25A20 SLC25A21 SLC25A3 SLC25A32 SLC25A6 SLC29A2 SLC38A3 SLC38A4 SLC43A1 SLC43A2 SLC7A5 SOD2 SQLE SRM TALDO1 TMLHE TPI1 TYMS UMPS
